Gene lists read by software from the paper's tables and supplementary files (Rummagene). Names were converted to human gene symbols, whatever the organism studied; row order is not kept.

Genes (5): MMP9 MMP2 MMP3 TIMP3 MMP12
Column: PDIA-35-29649.nxml--Tested_parameters
Caption: **Table 2**  Diagnostic criteria of tested parameters and in combined analysisTotal groupMMP-2DSpMMP-3MMP-9MMP-12TIMP-2TIMP-3MMP-2 + MMP-3 + MMP-9 + MMP-12 + TIMP-2 + TIMP-3

Paper: PMC5949538
